Paper: PMC12821839
Gene lists read by software from the paper's tables and supplementary files (Rummagene). Names were converted to human gene symbols, whatever the organism studied; row order is not kept.

Column: 12864_2025_Article_12284.nxml-Table_1-Gene
Genes (10): BMP5, CFAP43, CLSTN2, CXCL14, DNAH1, DRD1, ENO4, GABRA1, GAPDH, WNT10B
